Paper: PMC10086656
Gene lists read by software from the paper's tables and supplementary files (Rummagene). Names were converted to human gene symbols, whatever the organism studied; row order is not kept.

Column: ABR-12-51.nxml--Unnamed_0
Caption: dataset were considered. Selected features (demographic, symptoms, examinations, and laboratory features) are described in **Table 1**  Description of the selected features used in Isfahan cohort study dataset of the Isfahan cardiovascular research centerF1F2F3F4F5F6F7F8F9F10F11F12F13F14F15F16F17F18F19
Genes (11): ATP5PF F10 F11 F12 F2 F3 F5 F7 F8 F9 MAMLD1
